Paper: PMC8807552 (part 6 of 8)
Source: Rummagene, which extracts columns of genes from supplementary tables. Genes are given as human symbols even where the study used another organism, and not in the table's order.

Column: Table5.XLSX-附表3-Unnamed_119
Caption: Click here for additional data file
Genes (102): ACAN, ALB, ALOX5, ANGPT1, APOH, ATIC, BACE1, BDKRB1, BLK, BMP6, BST1, BTK, BTNL2, C4A, C5, CALCA, CARD8, CASP1, CCL20, CD36, CD4, CD44, CD86, CPT2, CR2, CSF1R, CX3CL1, CXCL5, CXCL6, DDX39B, DEK, DHFR, ENO1, ERAP1, ESRRA, FLT1, FOS, GPI, GZMB, HFE, HLA-DOA, HMGB1, HMGCR, HSPD1, IFNB1, IL10RA, IL12A, IL21, IL33, INS, IRAK1, ITGA4, ITGB2, JUN, LTF, MAPK12, MAPK14, MAPK8, MCL1, MICB, MMP12, MPO, MUC1, NFKB1, NLRP12, NR4A2, OLAH, PDE4B, PDE4D, PIK3CD, PIK3CG, PLA2G1B, PLA2G2A, PNP, PPP1CC, PRKCD, PRTN3, PTH, RASGRP1, RIPK1, ROCK2, S100A8, S1PR1, SFTPD, SIRT1, SLC19A1, SRF, STAT1, STEAP4, TEK, TF, TFRC, TIMP2, TLR1, TLR9, TNFAIP6, TNFSF12, TSPO, TXNRD1, WAS, XDH, ZNF627

Column: Table5.XLSX-附表3-Unnamed_120
Caption: Click here for additional data file
Genes (103): ADAM17, ADAMTS4, ADORA3, ANGPT1, ANKH, ANXA1, APOH, ATIC, BDKRB2, BLK, BMP6, BTK, BTLA, C4B, C5AR1, CALCA, CARD8, CASP1, CAT, CCL20, CCR2, CD36, CD44, CDH11, CR1, CSF1R, CSF3, CX3CL1, CXCL10, CXCL6, CXCR4, DDX25, DDX39B, ELANE, ESRRA, FBN1, FOS, FSTL1, GNAQ, HFE, HLA-C, HLA-DRA, HMGB1, HP, HSPA5, HSPD1, HTRA1, IFNB1, IL12B, IL21, IL33, IL37, IL7, INS, IRAK1, ITGA4, ITGAL, ITGAM, ITGAV, ITGB2, LTB, LTF, MAEL, MAFB, MAP3K8, MAPK14, MICB, MMP8, MPO, MUC1, MVK, NFKBIA, NLRP12, NOS2, NR4A2, OPRD1, OSM, PDE4B, PIK3CD, PIK3CG, PLA2G1B, PRKCB, PRTN3, PTH, RASGRP1, RELB, ROCK2, S1PR1, SH2D1A, SIRT1, SRF, SUPT20H, SYVN1, TF, TGFB2, TGFB3, TIMP2, TLR9, TNFSF13, TSPO, VDR, XDH, ZNF334

Column: Table5.XLSX-附表3-Unnamed_121
Caption: Click here for additional data file
Genes (104): ADORA3, ANGPT1, ANKH, ANXA1, BDKRB2, BLK, BMP6, BTK, C4A, C5, C5AR1, CALCA, CARD8, CASP1, CAT, CCR2, CD36, CD4, CD86, CELA1, CHI3L1, CILP, CLEC16A, CR1, CTSK, CTSL, CXCL10, CXCL6, CXCR3, CXCR4, DHFR, ELANE, ENO1, FLT1, HLA-C, HLA-DMA, HLA-DRA, HMGCR, HP, HSPA5, HSPB1, HSPD1, ICOS, IFNB1, IL11, IL12A, IL12B, IL18R1, IL32, IL33, IL37, IL7, INS, ITGAL, ITGAM, ITGB2, LRRK2, LTB, LTF, MAEL, MAPK14, MAPK8, MCL1, MICB, MMP12, MMP8, MUC1, NFKBIA, NLRP12, NOS2, NR4A2, OPRD1, OSM, PDE4B, PDE4D, PIK3CD, PIK3CG, PIWIL1, PLA2G1B, PNP, PPARA, PPP1CC, PRKCD, PSMB9, RELB, ROCK2, S1PR1, SAA2, SGPL1, SIRT1, SPP1, STAT1, TEK, TF, TFRC, TGFB2, TGFB3, TIMP2, TNFAIP6, TNFSF13, TSPO, VDR, WAS, XDH

Column: Table5.XLSX-附表3-Unnamed_122
Caption: Click here for additional data file
Genes (103): ACAN, ADORA3, ANGPT1, APOH, BDKRB1, BMP6, BST1, BTK, C5, C5AR1, CALCA, CASP1, CCR2, CD19, CD36, CD4, CD44, CD69, CD80, CD86, CELA1, CHI3L1, CR1, CR2, CSF1R, CTSK, CTSL, CTSS, CX3CL1, CX3CR1, CXCL10, CXCR3, CXCR5, ELANE, ENO1, ESRRA, FLT1, GZMB, HLA-DMB, HLA-DRA, HLA-DRB5, HP, HSPA5, ICOS, IFNB1, IL12A, IL12B, IL17RA, IL18R1, IL21, IL33, IL37, INS, IRAK1, ITGA4, ITGAM, LTBR, MAEL, MAPK14, MAPK8, MCL1, MMP12, MMP14, MUC1, MVK, NLRP12, OSM, PDE4A, PDE4B, PIK3CD, PIK3CG, PIWIL2, PLA2G1B, PPARA, PPP1CB, PRKCB, PRTN3, PSMB9, PTGS1, PTH, RASGRP1, RIPK1, S100A8, SELL, SFTPD, SGPL1, SH2D1A, SIRT1, SLC19A1, SPP1, SRF, TDRD1, TEK, TF, TFRC, TGFB3, TLR9, TNFAIP6, TNFSF12, TSPO, VDR, WAS, ZNF627

Column: Table5.XLSX-附表3-Unnamed_123
Caption: Click here for additional data file
Genes (94): AAK1, ACAN, ADAMTS4, ADORA3, ANXA1, BDKRB1, BDKRB2, BMP6, BST1, BTK, BTNL2, C4A, C5, C5AR1, CALCA, CAT, CCN6, CCRL2, CD19, CD36, CD44, CD79A, CD80, CHI3L1, CPT2, CSF3, CTSB, CTSG, CTSK, CTSS, CXCL2, CXCR3, CXCR4, CXCR5, DHFR, ELANE, ENO1, ERAP1, FBN1, FOS, FRZB, FSTL1, GZMB, HGD, HSPA5, IL11, IL12A, IL12B, IL21, IL22, IL33, INS, IRAK1, LTB, LTBR, LTF, MAEL, MAP3K8, MAPK14, MMP14, MUC1, NFKB1, NFKBIA, NOS2, NR3C1, OLAH, OPRD1, OSM, PDE4A, PDE4B, PDE4D, PIWIL1, PLA2G1B, PLA2G2A, PPARA, PRKCB, PRTN3, PTH, RASGRP1, REL, RELB, ROCK2, S100A8, S1PR1, SH2D1A, SIRT1, SPP1, TEK, TF, TFRC, TLR1, TNFSF13, VDR, WAS

Column: Table5.XLSX-附表3-Unnamed_124
Caption: Click here for additional data file
Genes (105): ACAN, ADAMTS4, AKR1B1, ALB, ALOX5, ANGPT1, ANKH, ANXA1, BDKRB1, BDKRB2, BLK, BMP6, BTK, BTNL2, C4B, C5, C5AR1, CALCA, CARD8, CASP1, CAT, CCN6, CD36, CD44, CD80, CD86, CELA1, CHI3L1, CR1, CSF1R, CTSB, CTSG, CTSL, CX3CL1, CX3CR1, CXCL1, CXCR4, DDX25, DHFR, DHODH, ELANE, FBN1, FOS, FRZB, FSTL1, GAK, GZMB, HAS1, HFE, HLA-A, HSPA5, HSPD1, HTRA1, IFNB1, IL11, IL12B, IL16, IL33, IL37, IL7, INS, IRAK1, ITGAM, ITGAV, LRRK2, LTB, LTBR, LTF, MAPK12, MAPK14, MMP8, MPO, NFKB1, NOS2, NR3C1, OSM, P2RX7, PDE4A, PDE4D, PIK3CD, PIK3CG, PIWIL2, PLA2G1B, PNP, PPARA, PRKCB, PSMB9, PTGS1, RASGRP1, REL, RIPK1, ROCK2, S100A8, S1PR1, SGPL1, SH2D1A, SIRT1, STAT1, SUPT20H, SYVN1, TFRC, TLR9, TNFSF13, WAS, ZNF627

Column: Table5.XLSX-附表3-Unnamed_125
Caption: Click here for additional data file
Genes (104): ADAM17, ADAMTS4, ADORA3, ALB, ALOX5, ATIC, BDKRB1, BLK, BTK, BTNL2, C5, C5AR1, CALCA, CARD8, CASP1, CASP10, CAT, CCRL2, CD36, CHI3L1, CILP, CSF3, CTSG, CTSL, CX3CL1, CX3CR1, CXCL5, CXCL6, CXCR4, DDX39B, DHFR, ERAP1, ESRRA, FBN1, FLT1, FOS, FSTL1, GNAQ, GPI, GZMB, HFE, HLA-A, HLA-DOA, HLA-DRA, HLA-DRB5, HMGCR, HP, HSPB1, HSPD1, IL12A, IL12B, IL16, IL18BP, IL21, IL33, IL7, INS, ITGA4, ITGAL, ITGAM, ITGAV, LRRK2, LTB, LTBR, LTF, MAEL, MAPK14, MAPK8, MCL1, MICB, MMP8, MUC1, NFKB1, NLRP12, NOS2, NR4A2, OLAH, OSM, PDE4D, PIK3CD, PIWIL1, PLA2G1B, PRKCB, PRKCD, PSMB9, PTH, REL, RIPK1, ROCK2, S100A8, S1PR1, SGPL1, SIRT1, SPP1, TEK, TF, TFRC, TGFB3, TINAG, TLR1, TLR9, TNFAIP6, TNFSF12, WAS

Column: Table5.XLSX-附表3-Unnamed_126
Caption: Click here for additional data file
Genes (100): ABCG2, ACAN, ADAM17, AKR1B1, ALB, ALOX5, ANGPT1, ANXA5, ATIC, BDKRB1, BMP6, BST1, BTK, BTLA, C4A, C5, C5AR1, CALCA, CARD8, CASP10, CCL20, CD36, CD44, CHI3L1, CR1, CR2, CSF1R, CSF3, CTSL, CX3CL1, CXCL5, CXCR3, CXCR4, DEK, ENO1, ESRRA, FLT1, FOS, FSTL1, G6PD, HLA-A, HLA-DOA, HLA-DRB5, HMGCR, HP, HSPA5, HSPD1, HTRA1, IFNB1, IL12B, IL16, IL17RA, IL1R2, IL21, IL33, IL7, KLRK1, LRRK2, MAPK8, MMP14, MMP7, MMP8, MPO, MUC1, MVK, NFKB1, NFKBIA, NR4A2, OPRD1, OSM, P2RX7, PDE4B, PDE4D, PIWIL2, PLA2G1B, PLA2G2A, PPARA, PPP1CB, PRKCB, PRKCD, PSMB9, RASGRP1, RELB, ROCK2, S100A8, S1PR1, SAA4, SIAE, SIRT1, SPP1, SRF, STAT1, TF, TFRC, TIMP2, TINAG, TNFSF12, TNFSF13, TSPO, XDH

Column: Table5.XLSX-附表3-Unnamed_127
Caption: Click here for additional data file
Genes (100): ABCG2, ADAM17, ALOX5, ANGPT1, ANXA1, APOH, ATIC, BMP6, BST1, BTK, BTNL2, C5AR1, CALCA, CARD8, CASP1, CASP10, CAT, CD4, CD79A, CD86, CELA1, CR1, CR2, CSF1R, CTSL, CX3CL1, CXCL2, CXCR4, DDX39B, DEK, DHFR, FBN1, FLT1, FRZB, G6PD, HFE, HLA-C, HLA-DMA, HLA-DRA, HMGCR, HP, HSPB1, HSPD1, HTRA1, IFNB1, IL12A, IL18BP, IL18R1, IL7, INS, ITGAM, ITGAV, KLRK1, LTB, LTBR, LTF, MAEL, MAP3K8, MAPK14, MAPK8, MCL1, MMP14, MMP8, MUC1, NFKB1, NFKBIA, NLRP12, NOS2, NR3C1, OPRD1, P2RX7, PDE4B, PIK3CD, PIK3CG, PLA2G2A, PPARA, PRKCB, PSMB9, PTGDR, PTGS1, RAG2, RELB, ROCK2, S100A8, S1PR1, SH2D1A, SIRT1, SPP1, SRF, SYVN1, TEK, TF, TFRC, TGFB2, TGFB3, TLR9, TNFAIP6, TSPO, VDR, XDH

Column: Table5.XLSX-附表3-Unnamed_128
Caption: Click here for additional data file
Genes (101): AAK1, ADORA3, ALOX5, ANGPT1, ANXA1, APOH, ATIC, BACE1, BDKRB1, BMP6, BST1, BTNL2, C4B, C5AR1, CALCA, CCR2, CD19, CD36, CD4, CD44, CD86, CHI3L1, CSF1R, CSF3, CTSB, CX3CR1, CXCL1, CXCL5, CXCR3, CXCR4, DDX25, DHFR, ELANE, ESRRA, FBN1, FLT1, FOS, FRZB, G6PD, GNAQ, HFE, HLA-DRA, HP, HSPB1, HTRA1, IFNB1, IL17RA, IL18BP, IL18R1, IL1R2, IL21, IL33, IL37, IL7, INS, IRAK1, ITGA4, ITGAM, ITGAV, LTB, LTF, MAEL, MAP3K8, MAPK8, MICB, MUC1, NFKB1, NFKBIA, NR4A2, OSM, P2RX7, PDE4A, PDE4B, PDE4D, PIK3CG, PLA2G1B, PPARA, PPP1CB, PRKCB, PRKCD, PRTN3, PSMB9, PTGDR, PTH, RASGRP1, RELB, ROCK2, S1PR1, SELL, SIRT1, SPP1, STAT1, STEAP4, SYVN1, TF, TGFB2, TIMP2, TLR1, TNFAIP6, TNFSF12, ZNF334

Column: Table5.XLSX-附表3-Unnamed_129
Caption: Click here for additional data file
Genes (97): AAK1, ACAN, AKR1B1, ANGPT1, ANXA1, ANXA5, APOH, BTNL2, C4A, C5AR1, CARD8, CCR2, CD36, CD4, CD79A, CELA1, CLEC16A, CSF1R, CSF3, CTSG, CX3CR1, CXCR3, CXCR5, DDX25, DDX39B, DEK, DHFR, ELANE, ENO1, ERAP1, ESRRA, FLT1, FOS, GNAQ, GPI, HFE, HLA-DRB5, HSPA5, HSPB1, IFNB1, IL16, IL18BP, IL19, IL37, IL7, INS, IRAK1, ITGA4, ITGAL, ITGAM, ITGAV, KLRK1, LTBR, LTF, MAFB, MAPK8, MMP8, MPO, MUC1, NFKBIA, NLRP12, NOS2, NPSR1, OPRD1, PDE4B, PIK3CD, PIWIL1, PLA2G1B, PNP, PPARA, PPP1CB, PRKCB, PRKCD, PRRC2A, PSMB9, PTH, RAG2, RASGRP1, RELB, S100A8, SFTPD, SIGLEC1, SIRT1, STAT1, SYVN1, TEK, TF, TFRC, TGFB2, TGFB3, TLR1, TLR9, TNFSF12, TNFSF13, VDR, XDH, ZNF627

Column: Table5.XLSX-附表3-Unnamed_130
Caption: Click here for additional data file
Genes (96): ADAMTS4, ADORA3, ALOX5, ANGPT1, ANXA1, APOH, ATIC, BMP6, BTK, C4A, CALCA, CARD8, CASP1, CAT, CCL20, CCR2, CD4, CD44, CD86, CELA1, CHI3L1, CLEC16A, CR1, CR2, CSF3, CTSB, CX3CR1, CXCL1, CXCL2, DHFR, DHODH, ESRRA, FLT1, FOS, GAK, GZMB, HLA-A, HMGCR, HP, HSPB1, HTRA1, IL11, IL12B, IL16, IL18R1, IL21, IL33, IL37, INS, IRAK1, ITGAM, KLRK1, LRRK2, LTF, MAPK14, MAPK8, NFKBIA, NLRP12, NR3C1, OPRD1, P2RX7, PDE4D, PIK3CD, PIK3CG, PIWIL1, PIWIL2, PLA2G1B, PLA2G2A, PNP, PPP1CC, PRKCB, PRKCD, PSMB9, PTGDR, PTGS1, RAG2, RELB, ROCK2, S1PR1, SELL, SFTPD, SIAE, SLC19A1, SPP1, STAT1, TAP2, TF, TFRC, TGFB2, TGFB3, TIMP2, TLR9, TNFAIP6, TNFSF12, TNFSF13, XDH

Column: Table5.XLSX-附表3-Unnamed_131
Caption: Click here for additional data file
Genes (93): AAK1, ABCG2, ADORA3, AKR1B1, ANXA1, APOH, BACE1, BLK, BTNL2, CALCA, CASP1, CAT, CCR2, CCRL2, CD19, CD36, CD4, CD86, CSF1R, CSF3, CTSB, CTSG, CTSL, CTSS, CX3CL1, CX3CR1, CXCL2, CXCL5, CXCL6, CXCR4, DDX39B, DHFR, DHODH, ELANE, FOLR2, G6PD, GPI, GZMB, HFE, HLA-C, HMGCR, HSPA5, HSPB1, IL12B, IL18BP, IL1R2, IL21, IL22RA1, IL33, IL7, INS, IRAK1, ITGAL, JAM3, KLRK1, LRRK2, LTF, MAEL, MMP14, MMP8, MUC1, NFKB1, NFKBIA, NOS2, NR3C1, NR4A2, OPRD1, OSM, PDE4D, PIK3CD, PIK3CG, PIWIL2, PRKCD, PRRC2A, PTGDR, PTH, RAG2, RELB, RIPK1, ROCK2, S100A8, SAA4, SELL, SIRT1, TEK, TF, TFRC, TLR9, TNFRSF13C, TSPO, WAS, XDH, ZNF627

Column: Table5.XLSX-附表3-Unnamed_132
Caption: Click here for additional data file
Genes (88): ALOX5, ANXA5, ATIC, BLK, BMP6, BTK, C5, C5AR1, CALCA, CARD8, CCL20, CD44, CD86, CHI3L1, CPT2, CR1, CR2, CSF1R, CSF3, CTSB, CX3CL1, CX3CR1, CXCL5, CXCR4, DDX39B, DHFR, ELANE, ESRRA, FLT1, FOLR2, FOS, HFE, HLA-A, HLA-DOA, HMGCR, HSPA5, IFNB1, IL12B, IL16, IL18R1, IL1R2, IL21, IL32, IL33, IL37, INS, IRAK1, ITGAM, ITGAV, LRRK2, LTB, MAEL, MAP3K8, MAPK12, MAPK14, MICB, MMP12, MMP14, MPO, NLRP12, P2RX7, PDE4B, PDE4D, PIK3CG, PLA2G1B, PPARA, PRKCD, PTH, ROCK2, SIRT1, SPP1, SRF, STAT1, SUPT20H, SYVN1, TEK, TF, TFRC, TGFB3, TIMP2, TLR1, TLR9, TNFAIP6, TNFRSF13C, TNFSF13, TSPO, TYR, WAS

Column: Table5.XLSX-附表3-Unnamed_133
Caption: Click here for additional data file
Genes (95): ANGPT1, ANXA1, APOH, BDKRB2, BLK, BMP6, BST1, BTK, C5, C5AR1, CASP10, CAT, CCR2, CD36, CD4, CD44, CELA1, CHI3L1, CR2, CSF1R, CSF3, CTSB, CTSG, CX3CL1, CXCL6, CXCR4, DDX25, DDX39B, DEK, DHFR, ELANE, ESRRA, FRZB, FSTL1, G6PD, HLA-C, HLA-DRB5, HP, HSPA5, HSPB1, HTRA1, ICOS, IFNB1, IL12A, IL16, IL18R1, IL21, IL22RA1, IL33, IL37, IL7, INS, ITGAV, KLRK1, LRRK2, MAP3K8, MAPK14, MAPK8, MMP14, MMP8, NFKB1, NFKBIA, NR4A2, OPRD1, OSM, PDE4A, PLA2G1B, PNP, PPARA, PPP1CB, PPP1CC, PRKCB, PRRC2A, PRTN3, PSMB9, PTGDR, PTH, RELB, ROCK2, S100A8, S1PR1, SPP1, SRF, STAT1, TFRC, TGFB3, TIMP2, TLR9, TNFSF13, TSPO, TYR, VDR, WAS, XDH, ZNF627

Column: Table5.XLSX-附表3-Unnamed_134
Caption: Click here for additional data file
Genes (93): ADORA3, ANGPT1, ANXA1, ATIC, BDKRB2, BLK, BMP6, BST1, BTK, BTLA, C4A, C4B, C5AR1, CARD8, CASP10, CCR2, CD36, CD4, CD69, CD86, CDH11, CELA1, CR1, CSF3, CTSG, CX3CL1, CX3CR1, CXCL5, CXCR4, CXCR5, DDX25, DEK, ELANE, FLT1, HLA-DOA, HSPA5, HSPB1, HSPD1, HTRA1, ICOS, IL12A, IL12B, IL18BP, IL18R1, IL19, IL22RA1, IL33, IL37, IL7, ITGA4, ITGAM, ITGAV, KLRK1, LRRK2, LTB, MAFB, MAPK14, MAPK8, MMP12, MMP14, MUC1, MVK, NFKB1, NFKBIA, NLRP12, NOS2, NR3C1, OPRD1, OSM, P2RX7, PDE4D, PIK3CD, PIK3CG, PIWIL1, PLA2G1B, PLB1, PPARA, PPP1CB, PRKCB, ROCK2, S100A8, SLC19A1, SPP1, STAT1, SYVN1, TAGAP, TEK, TF, TFRC, TGFB2, TGFB3, TNFAIP6, TNFSF13

Column: Table5.XLSX-附表3-Unnamed_135
Caption: Click here for additional data file
Genes (84): ACAN, ADORA3, ALOX5, ANXA1, APOH, BACE1, BDKRB2, BLK, BMP6, BST1, BTK, BTLA, C5AR1, CARD8, CAT, CCR2, CCRL2, CD36, CD44, CD86, CDH11, CELA1, CHI3L1, CR2, CSF1R, CTSG, CX3CL1, CXCR4, DDX25, ERAP1, FOLR2, HFE, HLA-DRA, HSPB1, IFNB1, IL11, IL12A, IL12B, IL16, IL18R1, IL19, IL21, IL7, INS, IRAK1, ITGAV, JAM3, KLRK1, LTF, MAPK14, MAPK8, MICB, MPO, NFKB1, NLRP12, NR4A2, OSM, P2RX7, PDE4D, PIWIL1, PIWIL2, PLA2G1B, PLA2G2A, PRKCD, PRTN3, PSMB9, PTH, RAG2, RASGRP1, RELB, S1PR1, SIRT1, SPP1, STAT1, STEAP4, SYVN1, TEK, TFRC, TGFB2, TLR1, TLR9, TSPO, WAS, XDH

Column: Table5.XLSX-附表3-Unnamed_136
Caption: Click here for additional data file
Genes (84): ABCG2, ADAMTS4, ANGPT1, ANKH, ANXA1, ANXA5, BDKRB2, BLK, BMP6, C4A, C5, CALCA, CARD8, CASP1, CD36, CD4, CD44, CSF3, CTSL, CX3CL1, CX3CR1, CXCL2, CXCL5, DHFR, DHODH, ELANE, ENO1, ESRRA, FLT1, FRZB, GNAQ, HFE, HLA-A, HLA-DMB, HMGCR, HP, HSPA5, HSPB1, HTRA1, IFNB1, IL11, IL16, IL18R1, IL33, IL37, ITGAM, ITGAV, LTB, LTF, MAFB, MAP3K8, NFKB1, NLRP12, NOS2, NPSR1, NR4A2, OSM, PDE4B, PIK3CD, PIK3CG, PIWIL1, PIWIL2, PLA2G1B, PPP1CC, PTH, RASGRP1, RELB, RIPK1, S100A8, SELL, SFTPD, SIRT1, SPP1, SRF, STAT1, SYVN1, TEK, TF, TGFB2, TLR9, TNFSF13, TSPO, WAS, XDH

Column: Table5.XLSX-附表3-Unnamed_137
Caption: Click here for additional data file
Genes (95): ACAN, ANGPT1, ANXA5, APOH, BMP6, C4A, C4B, C5, CALCA, CASP1, CAT, CCR2, CD36, CD44, CHI3L1, CLEC16A, CPT2, CR2, CSF1R, CTSL, CX3CR1, CXCR3, CXCR4, DDX39B, DEK, DHFR, ENO1, ERAP1, ESRRA, FBN1, FOLR2, FSTL1, G6PD, HMGCR, HSPB1, IFNB1, IL11, IL12A, IL12B, IL16, IL21, IL33, IL37, IL7, IRAK1, ITGA4, ITGAL, ITGAM, JAM3, LRRK2, LTF, MAEL, MAP3K8, MAPK14, MAPK8, MCL1, MMP14, MUC1, NFKB1, NFKBIA, NLRP12, NOS2, NPSR1, NR4A2, PDE4B, PIK3CD, PIK3CG, PIWIL2, PNP, PPARA, PPP1CB, PPP1CC, PRKCB, PRKCD, RELB, RIPK1, S1PR1, SAA2, SELL, SFTPD, SIRT1, SPP1, STAT1, TFRC, TGFB3, TLR1, TLR9, TNFSF12, TNFSF13, TPMT, TSPO, TYR, VDR, XDH, ZNF627

Column: Table5.XLSX-附表3-Unnamed_138
Caption: Click here for additional data file
Genes (86): ADAMTS4, ANGPT1, BMP6, BST1, BTK, C4B, C5, C5AR1, CALCA, CCR2, CD19, CD36, CD4, CD86, CELA1, CHI3L1, CSF1R, CX3CL1, CXCL5, CXCR4, CXCR5, DDX39B, ELANE, ENO1, ESRRA, FBN1, FLT1, FSTL1, HLA-DOA, HMGCR, HSPA5, HSPD1, HTRA1, IL12A, IL18BP, IL18R1, IL19, IL1R2, IL21, IL22, IL33, IL37, ITGAM, LRRK2, LTB, LTF, MAEL, MAPK8, MICB, MMP14, MUC1, NFKB1, NOS2, NPSR1, NR3C1, OPRD1, OSM, PDE4B, PIK3CG, PLA2G1B, PLA2G2A, PNP, PPARA, PRKCB, PRKCD, PSMB9, PTGS1, RASGRP1, RIPK1, ROCK2, S100A8, S1PR1, SH2D1A, SIGLEC1, SIRT1, SLC19A1, SPP1, SRF, TDRD1, TEK, TF, TGFB2, TGFB3, TIMP2, VDR, XDH

Column: Table5.XLSX-附表3-Unnamed_139
Caption: Click here for additional data file
Genes (87): ACAN, ADORA3, AKR1B1, ALOX5, ANKH, ANXA1, BLK, BTK, BTNL2, C5AR1, CALCA, CASP1, CASP10, CAT, CCR2, CD36, CD4, CD44, CHI3L1, CPT2, CR1, CSF1R, CTSG, CTSL, CX3CL1, CXCL2, DHFR, ELANE, ENO1, FBN1, G6PD, GNAQ, GZMB, HFE, HLA-DRA, HLA-DRB5, HMGCR, HSPA5, HSPB1, HSPD1, IFNB1, IL12A, IL19, IL21, IL32, IL33, IRAK1, ITGA4, ITGAL, LTB, LTBR, MAEL, MAPK14, MAPK8, MUC1, NFKB1, NLRP12, NR4A2, OPRD1, PDE4D, PIK3CD, PIK3CG, PIWIL1, PIWIL2, PLA2G1B, PNP, PPP1CB, PRKCB, PRKCD, PSMB9, PTH, RASGRP1, RELB, ROCK2, S100A8, SAA4, SFTPD, SGPL1, SH2D1A, SPP1, SRF, TEK, TFRC, TIMP2, TPMT, TSPO, VDR

Column: Table5.XLSX-附表3-Unnamed_140
Caption: Click here for additional data file
Genes (83): AAK1, ADAMTS4, ADORA3, AKR1B1, ALOX5, ANGPT1, ANKH, ANXA5, BDKRB1, BLK, C4A, C5AR1, CCN6, CD4, CD44, CELA1, CR1, CSF1R, CTSB, CTSG, CTSS, CX3CR1, CXCL6, CXCR4, FOS, FRZB, FSTL1, G6PD, GNAQ, HLA-A, HLA-DMB, HLA-DOA, HLA-DRA, HMGCR, HSPA5, IFNB1, IL10RA, IL12A, IL12B, IL18R1, IL21, IL22RA1, IL7, INS, ITGA4, ITGAM, ITGAV, JAM3, LTB, LTF, MAP3K8, MAPK12, MAPK14, MAPK8, MCL1, MICB, NLRP12, NOS2, NR3C1, OSM, PDE4D, PIK3CG, PIWIL2, PLA2G1B, PLA2G2A, PPP1CC, PRKCD, PSMB9, PTGDR, RASGRP1, ROCK2, S100A8, S1PR1, SFTPD, SIGLEC1, SIRT1, TDRD1, TEK, TF, TFRC, TGFB3, TNFSF13, XDH

Column: Table5.XLSX-附表3-Unnamed_141
Caption: Click here for additional data file
Genes (82): ADORA3, ALOX5, ANXA1, APOH, ATIC, BDKRB1, BLK, BMP6, BST1, C5AR1, CARD8, CAT, CCR2, CD36, CD44, CHI3L1, CR1, CSF1R, CSF3, CTSG, CTSL, CXCL6, CXCR3, CXCR4, DDX39B, DEK, DHFR, ELANE, ENO1, ERAP1, FLT1, G6PD, GAK, GZMB, HFE, HLA-A, HLA-DMB, HLA-DRB5, HMGCR, HSPA5, HSPD1, IL12B, IL16, IL32, INS, IRAK1, ITGAL, ITGAV, KLRK1, LTB, LTBR, LTF, MAEL, MAPK14, MMP14, NOS2, OLAH, OPRD1, OSM, PDE4B, PIWIL1, PIWIL2, PPARA, PPP1CC, PRKCB, PRKCD, PTGDR, RASGRP1, SFTPD, SGPL1, SIGLEC1, SIRT1, SPP1, SRF, TAP2, TGFB2, TGFB3, TLR1, TNFAIP6, TNFSF12, TSPO, XDH

Column: Table5.XLSX-附表3-Unnamed_142
Caption: Click here for additional data file
Genes (79): ACAN, AKR1B1, ANGPT1, ANXA1, BDKRB1, BLK, BMP6, C4A, C5, C5AR1, CARD8, CCRL2, CD69, CELA1, CHI3L1, CILP, CSF3, CX3CR1, CXCL5, CXCR3, DDX39B, DEK, DHODH, ENO1, ESRRA, HFE, HLA-A, HLA-DRA, HLA-DRB5, HMGCR, HSPB1, IL12B, IL16, IL18R1, IL21, IL22RA1, IL37, IL7, INS, ITGA4, KLRK1, LRRK2, LTF, MAEL, MAPK12, MAPK14, MAPK8, MMP7, MPO, MUC1, NFKB1, NOS2, NR4A2, OSM, P2RX7, PDE4B, PDE4D, PIK3CD, PIWIL2, PNP, PPARA, PPP1CC, PTGS1, RELB, S100A8, SFTPD, SGPL1, SIRT1, SRF, STAT1, TAP2, TEK, TFRC, TGFB2, TIMP2, TLR1, VDR, WAS, ZNF334

Column: Table5.XLSX-附表3-Unnamed_143
Caption: Click here for additional data file
Genes (80): AAK1, ADORA3, AKR1B1, APOH, BACE1, BLK, BTNL2, C5, C5AR1, CALCA, CASP10, CCR2, CCRL2, CD4, CD44, CHI3L1, CR2, CSF1R, CSF3, CTSB, CTSL, CX3CL1, CX3CR1, CXCR4, CXCR5, DDX25, DDX39B, ERAP1, FLT1, G6PD, HLA-A, HLA-DMB, HMGCR, HP, HSPA5, HSPB1, IFNB1, IL12B, IL32, IL37, IL7, ITGAM, ITGAV, LRRK2, LTF, MAEL, MAPK8, MMP14, MUC1, NR4A2, OPRD1, OSM, P2RX7, PDE4A, PIK3CG, PLA2G1B, PNP, PPARA, PPP1CC, PRKCB, PRRC2A, PSMB9, PTGS1, RAG2, RASGRP1, S100A8, S1PR1, SAA4, SIRT1, SPP1, STAT1, TAGAP, TFRC, TGFB2, TGFB3, TLR9, TSPO, VDR, WAS, ZNF334

Column: Table5.XLSX-附表3-Unnamed_144
Caption: Click here for additional data file
Genes (81): AKR1B1, ALOX5, ANGPT1, ANXA1, ATIC, BACE1, BDKRB2, BLK, BST1, BTNL2, C4A, C4B, C5AR1, CALCA, CARD8, CD4, CLEC16A, CTSG, CX3CL1, CXCL2, CXCR3, CXCR4, DDX39B, DHODH, EBP, ERAP1, ESRRA, FLT1, FOS, GAK, GZMB, HAS1, HMGCR, HSPB1, IL12A, IL12B, IL16, IL18R1, IL21, IL32, IL33, ITGAM, LTBR, LTF, MAPK14, MAPK8, MMP14, MUC1, MVK, NFKB1, NFKBIA, NOS2, NPSR1, OPRD1, OSM, PDE4B, PDE4D, PIK3CD, PIWIL1, PLA2G1B, PPARA, PPP1CB, PRKCB, PRKCD, PSMB9, RAG2, RELB, ROCK2, S100A8, SIRT1, SPP1, TEK, TGFB3, TIMP2, TLR1, TLR9, TNFRSF13C, TNFSF12, TSPO, VDR, WAS

Column: Table5.XLSX-附表3-Unnamed_145
Caption: Click here for additional data file
Genes (75): ALOX5, ANKH, ANXA1, APOH, BDKRB1, BTK, C4B, CALCA, CARD8, CCR2, CD36, CD4, CD44, CD86, CELA1, CHI3L1, CR1, CSF1R, CSF2RA, CX3CR1, CXCL2, DEK, EBP, ELANE, ENO1, FOS, GNAQ, GZMB, HAS1, HFE, HLA-A, HMGCR, HSPA5, HSPB1, HTRA1, IL10RA, IL12A, IL12B, IL18R1, IL33, IL37, IL7, IRAK1, ITGAV, LRRK2, LTBR, MAPK12, MAPK8, MMP8, NR3C1, NR4A2, OSM, P2RX7, PDE4A, PDE4B, PIK3CD, PIK3CG, PIWIL2, PLA2G1B, PNP, PRKCD, PSMB9, PTGS1, RASGRP1, RELB, S1PR1, SIRT1, STAT1, TF, TGFB3, TIMP2, TLR1, TSPO, WAS, ZNF627

Column: Table5.XLSX-附表3-Unnamed_146
Caption: Click here for additional data file
Genes (76): ADORA3, ANKH, BACE1, BDKRB2, BST1, BTK, BTNL2, C4A, C4B, C5AR1, CALCA, CASP1, CCRL2, CD19, CD36, CLEC16A, CR1, CR2, CSF1R, CTSB, CTSS, CX3CL1, CX3CR1, CXCL6, DHODH, ENO1, ESRRA, FLT1, G6PD, HFE, HLA-A, HLA-DOA, HLA-DRB5, ICOS, IL12A, IL16, IL21, IL37, INS, IRAK1, ITGAM, ITGAV, MAEL, MAPK12, MAPK14, MAPK8, MMP14, MMP8, NFKB1, NLRP12, NOS2, NR4A2, P2RX7, PIK3CD, PIK3CG, PLA2G1B, PNP, PRKCD, PSMB9, PTH, RASGRP1, S100A8, SFTPD, SIAE, SIRT1, SRF, SUPT20H, TEK, TF, TFRC, TGFB3, TLR1, TLR9, TNFAIP6, TNFSF12, TSPO

Column: Table5.XLSX-附表3-Unnamed_147
Caption: Click here for additional data file
Genes (76): AKR1B1, ALOX5, ANXA1, ANXA5, APOH, BLK, BMP6, BST1, BTK, C4A, CALCA, CASP1, CCN6, CD36, CD44, CELA1, CHI3L1, CR1, CSF1R, CSF3, CXCL2, CXCR4, DHFR, ELANE, ERAP1, FOS, FRZB, HSPA5, IL10RA, IL12A, IL12B, IL16, IL18BP, IL19, IL1R2, IL21, IL37, IL7, INS, ITGA4, ITGAM, ITGAV, JAM3, LRRK2, LTF, MAPK12, MAPK8, MMP14, MMP8, MPO, MUC1, NFKB1, NPSR1, OPRD1, OSM, PLA2G1B, PPARA, PPP1CC, PRKCB, PRRC2A, RASGRP1, RELB, S1PR1, SFTPD, SIRT1, SPP1, SUPT20H, SYVN1, TGFB2, TGFB3, TNFAIP6, TNFRSF13C, TNFSF12, TNFSF13, VDR, XDH

Column: Table5.XLSX-附表3-Unnamed_148
Caption: Click here for additional data file
Genes (73): ABCG2, ACAN, ALOX5, ANXA1, APOH, BACE1, BMP6, BST1, BTK, CALCA, CARD8, CASP1, CD19, CD36, CD4, CR1, CSF1R, CSF3, CTSG, CX3CL1, CX3CR1, DDX39B, DEK, DHODH, FLT1, GNAQ, HMGCR, HP, HSPA5, HSPB1, HTRA1, IL12B, IL16, IL32, INS, KLRK1, LRRK2, LTB, LTF, MAPK12, MAPK14, MAPK8, MCL1, MMP14, MPO, NFKB1, NLRP12, NOS2, OPRD1, PDE4A, PDE4D, PIK3CD, PIK3CG, PLA2G2A, PPP1CB, PRKCB, PRKCD, PSMB9, RAG2, RASGRP1, ROCK2, S100A8, SFTPD, SIAE, SIRT1, SLC19A1, SPP1, STAT1, SYVN1, TFRC, TINAGL1, TNFAIP6, WAS

Column: Table5.XLSX-附表3-Unnamed_149
Caption: Click here for additional data file
Genes (77): AAK1, ADAMTS4, ANXA1, ATIC, BACE1, BDKRB1, BDKRB2, BLK, BTLA, C5, C5AR1, CALCA, CASP1, CAT, CD36, CELA1, CHI3L1, CILP, CSF3, CX3CL1, CX3CR1, CXCL2, CXCL6, CXCR4, DHFR, DHODH, ELANE, ERAP1, ESRRA, G6PD, GNAQ, HFE, HLA-DRB5, HP, IL18R1, IL1R2, IL21, INS, IRAK1, ITGAL, LRRK2, LTB, LTF, MAP3K8, MAPK12, MAPK14, MMP8, MPO, MUC1, NFKB1, NFKBIA, NLRP12, NPSR1, NR3C1, NR4A2, OPRD1, OSM, PIK3CD, PIWIL2, PLA2G1B, PNP, PPARA, PRKCD, PSMB9, RAG2, RELB, ROCK2, SFTPD, SRF, STAT1, TF, TGFB2, TIMP2, TLR9, TSPO, WAS, XDH

Column: Table5.XLSX-附表3-Unnamed_150
Caption: Click here for additional data file
Genes (73): ALOX5, BDKRB2, BMP6, C4A, C5, C5AR1, CALCA, CARD8, CASP10, CD19, CD4, CD86, CR1, CSF1R, CSF2RA, CTSL, CX3CL1, CX3CR1, CXCL5, DEK, ENO1, ERAP1, ESRRA, GAK, GNAQ, HFE, HLA-A, HLA-DRB5, HP, HSPA5, HSPB1, HTRA1, IL10RA, IL12B, IL16, IL18R1, IL19, IL21, IL22, IL7, ITGAM, JAM3, LRRK2, LTBR, LTF, MCL1, MICB, MUC1, NFKBIA, OPRD1, OSM, P2RX7, PDE4A, PDE4D, PIK3CG, PPARA, PPP1CC, PRKCB, PSMB9, RAG2, ROCK2, S100A8, S1PR1, SIRT1, SRF, STAT1, TFRC, TGFB2, TGFB3, TLR9, TNFAIP6, TSPO, XDH

Column: Table5.XLSX-附表3-Unnamed_151
Caption: Click here for additional data file
Genes (74): ABCG2, AKR1B1, ALOX5, ANXA1, APOH, ATIC, BDKRB1, BMP6, BST1, BTK, C4B, CALCA, CASP1, CASP10, CCRL2, CD4, CD86, CILP, CX3CL1, CXCR4, CXCR5, DDX25, DDX39B, DEK, DHODH, ELANE, FLT1, GZMB, HLA-DRB5, HSPA5, HSPB1, ICOS, IFNB1, IL16, IL22, IL32, IL33, INS, IRAK1, ITGA4, ITGAL, LRRK2, MAPK14, MICB, MMP14, MPO, MVK, NFKBIA, NR4A2, OPRD1, P2RX7, PDE4A, PDE4D, PLA2G1B, PPP1CC, PRKCB, PRKCD, PRRC2A, PSMB9, PTH, ROCK2, SELL, SIRT1, SPP1, STAT1, TF, TGFB2, TLR1, TLR9, TNFRSF13C, TNFSF12, TYR, VDR, WAS

Column: Table5.XLSX-附表3-Unnamed_152
Caption: Click here for additional data file
Genes (73): AAK1, ADORA3, ANGPT1, ANXA1, BTK, C4A, C4B, C5, C5AR1, CARD8, CASP1, CASP10, CD4, CD86, CR1, CSF3, CTSB, CX3CL1, CX3CR1, CXCL6, CXCR4, DDX39B, DHFR, ELANE, FBN1, FOLR2, FRZB, G6PD, GNAQ, GZMB, HLA-A, HP, HSPB1, IL10RA, IL12A, IL18R1, IL21, IL22RA1, IL32, IL33, IL37, IL7, ITGAM, ITGAV, JAM3, LRRK2, MAP3K8, MAPK14, MICB, OSM, PDE4D, PIK3CD, PIWIL1, PLA2G1B, PLB1, PNP, PPP1CB, PRKCB, PSMB9, PTH, RELB, S1PR1, SGPL1, SRF, STEAP4, TF, TGFB3, TIMP2, TLR9, TNFSF12, TNFSF13, TSPO, TXNRD1

Column: Table5.XLSX-附表3-Unnamed_153
Caption: Click here for additional data file
Genes (71): AAK1, ACAN, AKR1B1, ALOX5, ANKH, APOH, BDKRB2, BST1, BTK, C4B, C5AR1, CARD8, CASP10, CAT, CCN6, CCR2, CD19, CD36, CELA1, CR1, CTSL, CTSS, CX3CL1, CX3CR1, CXCR5, ELANE, ENO1, ESRRA, FLT1, FOLR2, GZMB, HSPA5, ICOS, IL10RA, IL12A, IL12B, IL32, IL33, INS, IRAK1, ITGAV, KLRK1, LRRK2, MAPK8, MCL1, MMP14, NFKBIA, NR4A2, PIK3CD, PIK3CG, PIWIL2, PLA2G1B, PLA2G2A, PTH, RAG2, RASGRP1, RELB, ROCK2, S1PR1, SAA2, SIRT1, SPP1, SRF, TAGAP, TFRC, TGFB2, TIMP2, TNFSF13, TSPO, XDH, ZNF334

Column: Table5.XLSX-附表3-Unnamed_154
Caption: Click here for additional data file
Genes (72): ABCG2, ADAMTS4, AKR1B1, ANXA1, BDKRB1, BLK, BMP6, BTK, C5AR1, CCN6, CD36, CD86, CR1, CR2, CSF1R, CSF3, CTSB, CX3CL1, CXCL2, CXCL5, CXCL6, CXCR4, DEK, DHODH, ENO1, ESRRA, FOLR2, HMGCR, HSPB1, IL12A, IL12B, IL16, IL18R1, IL21, IL32, INS, ITGA4, ITGAM, LTBR, LTF, MAEL, MAP3K8, MAPK14, MMP14, NFKB1, NLRP12, NR3C1, NR4A2, OPRD1, OSM, P2RX7, PDE4B, PIK3CG, PPP1CB, PRKCB, RASGRP1, RELB, S1PR1, SIGLEC1, SIRT1, SLC19A1, STAT1, TEK, TFRC, TGFB2, TGFB3, TLR1, TNFSF12, TNFSF13, TYR, VDR, WAS

Column: Table5.XLSX-附表3-Unnamed_155
Caption: Click here for additional data file
Genes (70): ABCG2, ADORA3, AKR1B1, ANXA1, BACE1, BLK, BMP6, BST1, C5AR1, CALCA, CASP1, CAT, CD19, CD36, CD4, CD44, CSF1R, CSF3, CTSB, CTSG, CTSL, CX3CR1, CXCR4, DHFR, ENO1, FBN1, FOLR2, FRZB, G6PD, HFE, HGD, HLA-A, HMGCR, HSPA5, HSPB1, IFNB1, IL12A, IL12B, IL18R1, IL19, IL21, IL37, INS, IRAK1, ITGAM, ITGAV, LRRK2, LTB, LTF, MAPK12, MICB, P2RX7, PDE4D, PIK3CG, PLA2G2A, PRKCB, PRKCD, PRRC2A, PTH, RAG2, RASGRP1, ROCK2, SPP1, SYVN1, TAGAP, TGFB2, TLR9, TXNRD1, WAS, XDH

Column: Table5.XLSX-附表3-Unnamed_156
Caption: Click here for additional data file
Genes (75): ALOX5, ANGPT1, ANXA1, ANXA5, BLK, BMP6, BTLA, C4A, C5, C5AR1, CALCA, CARD8, CCN6, CD36, CELA1, CLEC16A, CR2, CTSB, CTSG, CTSS, CX3CL1, CX3CR1, CXCL5, DHFR, ELANE, ENO1, ESRRA, FOLR2, HLA-A, HLA-DRB5, HMGCR, HSPA5, HSPB1, HTRA1, IL10RA, IL16, IL18R1, IL22RA1, IL33, IRAK1, ITGAL, ITGAV, LTB, LTBR, LTF, MAPK14, MAPK8, MMP14, MUC1, NLRP12, NOS2, NR3C1, OPRD1, OSM, PIK3CD, PLA2G1B, PLA2G2A, PPARA, PPP1CB, PPP1CC, RAG2, ROCK2, SFTPD, SH2D1A, SIRT1, SPP1, SRF, STAT1, TDRD7, TF, TLR1, TLR9, TNFSF12, TNFSF13, TSPO

Column: Table5.XLSX-附表3-Unnamed_157
Caption: Click here for additional data file
Genes (68): AKR1B1, APOH, BDKRB1, BTK, C4A, CALCA, CASP10, CAT, CCR2, CD19, CHI3L1, CTSG, CTSL, CX3CR1, CXCL2, CXCL6, CXCR4, CXCR5, DDX39B, ERAP1, ESRRA, FBN1, G6PD, HFE, HLA-A, HLA-DRB5, HSPB1, HTRA1, IFNB1, IL10RA, IL12B, IL18R1, IL21, IL37, LECT2, LRRK2, LTBR, LTF, MAP3K8, MAPK14, MMP14, MUC1, NFKB1, NR3C1, NR4A2, OPRD1, OSM, PDE4A, PIK3CD, PLA2G1B, PLA2G2A, PNP, PPP1CB, PPP1CC, PRKCB, PSMB9, PTGDR, SELL, SUPT20H, TAT, TF, TGFB2, TLR9, TNFSF12, TSPO, TYR, XDH, ZNF334

Column: Table5.XLSX-附表3-Unnamed_158
Caption: Click here for additional data file
Genes (73): AAK1, ACAN, ADORA3, ALOX5, ANGPT1, APOH, BDKRB2, BMP6, BTK, C4B, C5AR1, CALCA, CCRL2, CELA1, CILP, CLEC16A, CR1, CTSB, CX3CL1, CXCL5, DDX39B, DHODH, ELANE, FOLR2, FRZB, GZMB, HAS1, HFE, HLA-A, HLA-DOA, HMGCR, HSPA5, HSPB1, IL12A, IL12B, IL16, IL18BP, IL33, ITGA4, ITGAM, LECT2, LRRK2, MAPK8, MMP14, MUC1, NR3C1, NR4A2, OPRD1, OSM, P2RX7, PDE4D, PIK3CD, PLA2G1B, PLA2G2A, PPARA, PPP1CC, PRG4, PRKCD, PSMB9, ROCK2, S100A8, S1PR1, SELL, TEK, TGFB2, TIMP2, TLR1, TNFRSF13C, TSPO, TXNRD1, TYR, VDR, WAS
